Paper: PMC5642545
Gene lists read by software from the paper's tables and supplementary files (Rummagene). Names were converted to human gene symbols, whatever the organism studied; row order is not kept.

Column: oncotarget-08-70183.nxml--Protein
Caption: SRC and CAV1. All of the pathways shared with KIT were listed in Table **2**  The shared pathways with KITSHC1SRCSHC1, FYNCAV1, SRCTP53
Genes (8): CAV1, FASN, KIT, PARK7, PEA15, RAD50, SHC1, TP53
